Source: Rummagene, which extracts columns of genes from supplementary tables. Genes are given as human symbols even where the study used another organism, and not in the table's order.

Genes (20): CCN6, CDH3, CUL7, DYM, ESCO2, FBLN1, FGF9, GLB1, HOXA13, IFITM5, LFNG, LRP5, NOG, RPGRIP1L, SH3BP2, SLC35D1, SULF1, TBXAS1, TMEM38B, TREM2
Column: DataSheet2.docx-0-ADAMTSL2
Caption: Click here for additional data file

Genes (19): EVC2, FGFR2, GALNS, HPGD, IFT80, LMBR1, MAN2C1, MMP9, NF1, PAPSS2, PLOD2, PTPN11, SALL1, SHH, SLCO5A1, TBCE, TNFRSF11A, TRPS1, WNT3
Column: DataSheet2.docx-0-AGPS
Caption: Click here for additional data file

Genes (17): ARSB, COL1A1, EFNB1, GNPTAB, HDAC4, IHH, MATN3, MNX1, NFIX, NSD1, PCNT, POLR1C, RAB23, SMARCAL1, TGFB1, TNFRSF11B, WNT7A
Column: DataSheet2.docx-0-ALPL
Caption: Click here for additional data file

Paper: PMC8967736
